Paper: PMC8317352 (part 3 of 3)
Gene lists read by software from the paper's tables and supplementary files (Rummagene). Names were converted to human gene symbols, whatever the organism studied; row order is not kept.

Column: 12915_2021_1080_MOESM5_ESM.xlsx-UC-M_vs_UC-F-Gene_symbol
Genes (923): AANAT ABCA1 ABCA13 ABCC8 ABLIM1 ABLIM2 ABLIM3 ABTB2 ABTB3 ACKR3 ACOT9 ACSBG1 ACTC1 ACTG2 ADAM29 ADAMTS15 ADAMTS18 ADAMTS20 ADAMTS4 ADCY2 ADCY8 ADCYAP1 ADM2 ADPRHL1 ADRA2A AFF2 AGBL4 AHNAK AHNAK2 AHR AIM2 AKAP14 AKR1C2 ALDH1L2 ALPK1 ALS2CL AMPD3 ANGPTL2 ANKRD35 ANKS1B ANOS1 APCDD1 APOLD1 AQP3 ARHGAP15 ARHGAP24 ARHGAP25 ARHGAP36 ARL4A ARMC12 ARRDC2 ARSJ ARX ASB4 ASIC4 ASNS ATF3 ATP2A3 ATP2B3 ATP6V1B1 B3GNT8 BAALC BAG3 BARHL1 BARHL2 BCL11A BHLHE22 BMF BMP4 BMP8B BMPER BOC BRINP1 BRINP2 BRINP3 BRS3 BTN2A2 BUB3 C11orf96 C1QL2 C1QL3 C1orf115 C1orf216 C22orf42 C2orf15 C2orf72 C2orf80 C3orf70 C3orf80 C9orf50 CA10 CA14 CA2 CA8 CABP7 CACHD1 CACNA1A CACNA1D CACNA2D1 CACNA2D4 CACNB2 CACNG1 CACNG8 CALB1 CAMK1G CAMK2A CARMIL1 CASP3 CASP7 CBLN1 CBLN2 CCDC160 CCDC169 CCDC188 CCDC39 CCDC74A CCDC74B CCDC85A CCKBR CD9 CDC42EP5 CDH20 CDH22 CDH9 CDK6 CDKN2A CDKN2B CEP126 CFAP221 CFC1 CGNL1 CGREF1 CHCHD2 CHD5 CHL1 CHRD CHRDL1 CHST15 CHST9 CITED1 CITED2 CLCF1 CLSTN2 CLUL1 CLVS1 CLYBL CMTM8 CNTN2 CNTN3 CNTN4 CNTN5 COBLL1 COL11A1 COL13A1 COL16A1 COL23A1 COL6A2 COL9A3 COLGALT2 CPA4 CPNE7 CPNE9 CPS1 CRABP1 CREB5 CRH CRX CRYAB CRYBG1 CTNNA3 CTSC CXCL14 CXCR4 CYBRD1 CYP1B1 CYP27A1 CYP2D6 CYRIA CYSLTR2 DAB1 DAB2 DACH2 DBX1 DCC DCLK3 DCT DENND2C DGKB DGKG DIRAS2 DIRAS3 DKKL1 DLGAP2 DLK2 DLX1 DLX2 DLX5 DLX6 DMBX1 DMGDH DNAH11 DOC2B DOCK9 DPF3 DPP10 DRAXIN DRD4 DSC2 DSC3 DSG2 DUSP4 DZIP1L EBF2 EBF3 ECEL1 ECHDC3 EEPD1 EFS EGF EGFR EGR1 ELN EMILIN2 EMILIN3 EML5 EMP2 EMX1 EMX2 ENKUR ENPP5 EOMES EPB41L2 EPB41L4A EPHA5 EPHA6 EPHA7 EPHA8 EPHX2 ERBB3 ERFE ERICH3 ESPNL ESRRB ESRRG ETV4 EYA2 EYS F2RL1 FAAH FABP3 FABP6 FAM181B FAM241A FAM43A FAM81A FAM86B1 FANK1 FAR2 FAXDC2 FBN1 FBXO27 FBXO41 FEZF1 FGD3 FGF13 FGF14 FHDC1 FHIP1A FHL3 FIGNL2 FLI1 FLNC FMN1 FNDC10 FNDC9 FOSB FOXB1 FOXD1 FOXE1 FOXP2 FRAS1 FRMD4B FRZB FSTL5 FUCA2 FZD1 FZD10 FZD5 FZD8 GABRA3 GABRB1 GABRB2 GABRD GABRE GABRG1 GABRG2 GABRQ GAD1 GAD2 GADD45A GADD45B GALNT15 GAS1 GAS7 GATA3 GATD3 GBX1 GCH1 GCK GCNT1 GDF10 GDF6 GDF7 GEM GFY GGH GJD2 GLRA1 GLRA3 GLT8D2 GNG8 GOLGA7B GPBAR1 GPM6B GPR149 GPR157 GPR160 GPR50 GPR83 GPRIN2 GPRIN3 GREM2 GRIA4 GRID2 GRIK2 GRIK3 GRIN2B GRM1 GRM2 GRM3 GRM5 GRM7 GSTM4 GSTO1 GSX2 GTF2IRD2 GYPC H2AC21 H4C3 H4C4 HACD1 HAS1 HBQ1 HCN1 HEG1 HES5 HGF HGFAC HHIP HLA-E HMCN2 HMGN5 HMX1 HMX2 HMX3 HR HRC HRK HS3ST1 HS3ST3B1 HS6ST3 HTRA1 IER3 IER5 IGFBP7 IGFBPL1 IGFL4 IGSF1 IGSF11 IGSF21 IL13RA2 IL17RA IL34 ILDR2 IMPG2 INHBE INKA2 IQSEC3 IRAK1 IRF1 IRS4 IRX1 IRX2 IRX3 IRX5 ISG15 ISL1 ITGA5 ITPKA ITPKB ITPR2 ITPR3 ITPRIPL2 JAG1 JCAD JHY JUN KCNA2 KCNC2 KCND3 KCNG1 KCNH1 KCNH7 KCNJ3 KCNJ4 KCNJ5 KCNJ6 KCNK12 KCNK2 KCNMB2 KCNQ3 KCNS3 KIAA0319 KIAA2012 KITLG KLF14 KLF4 KLF9 KLHDC8A KLHL15 KLHL35 KLHL4 KLHL5 KREMEN1 L3MBTL4 LAMB1 LAMB3 LAMP5 LANCL3 LCNL1 LDAF1 LDLRAP1 LEF1 LFNG LGALS8 LGI1 LHFPL5 LHX6 LHX8 LHX9 LINGO2 LIPG LOX LOXL2 LPIN3 LRAT LRFN2 LRP1B LRP4 LRRC1 LRRC3B LRRC7 LRRN1 LRRTM1 LY6H LYSMD2 MAB21L1 MAB21L2 MAFA MAGEL2 MAMLD1 MAP1LC3C MAP3K20 MAP3K8 MASP1 MAST4 MATN3 MBNL3 MCF2 MCHR1 MDGA1 MDGA2 MDH1B ME3 MECOM MED12L MEF2C MEGF11 MEIS1 MERTK METAP1D MFSD6 MGLL MGMT MID1 MMP11 MMP9 MPPED1 MPZL3 MRAP2 MRC2 MSANTD1 MSN MSX1 MXI1 MXRA5 MYC MYO1H MYOM2 MYRF MYT1L NAAA NAGPA NALCN NAP1L2 NAV2 NBL1 NCAPG2 NDST3 NDST4 NECAB1 NELL1 NELL2 NET1 NEUROD4 NEUROG2 NFAM1 NFATC1 NFIA NFKBIZ NHLH1 NHLH2 NHS NHSL2 NIBAN1 NID1 NKAIN2 NKAIN3 NKD1 NKX2-1 NKX2-2 NKX3-2 NLGN4Y NME5 NOL4 NOS2 NPIPB2 NPM2 NPNT NPW NR2E1 NR3C2 NR5A1 NR5A2 NRN1 NRTN NT5DC3 NTNG1 NTNG2 NTS NTSR1 NUAK1 NUDT19 NXPH1 NXPH2 NXPH4 OCA2 OLIG2 OLIG3 OPLAH OPRK1 OTP OTX1 OTX2 P2RX3 P3H2 PADI2 PALD1 PALMD PAPPA2 PARM1 PAX3 PAX6 PCDH10 PCDH11Y PCDH15 PCDH7 PCDHA11 PCDHA4 PCDHA5 PCDHA6 PCDHGB7 PCP4L1 PCSK2 PCSK6 PCSK9 PDE2A PDGFC PDIA5 PDLIM3 PDLIM4 PDPN PDZRN3 PDZRN4 PGM5 PHF24 PI15 PIERCE1 PIERCE2 PIK3AP1 PIK3CD PIK3R1 PIR PIRT PITPNM3 PIWIL4 PKDCC PKP2 PLAGL1 PLAT PLAU PLCD1 PLCXD3 PLD1 PLP1 PLPP3 PLPPR4 PLXNA2 PLXNA4 PLXND1 PMP22 PNMA5 PNMA6F PNOC PNPLA3 POTEF POU3F1 POU3F2 POU3F4 POU4F1 PPARGC1B PPFIBP2 PPM1J PPP1R1C PPP2R2C PRELID2 PRKACB PRKCA PRKD1 PRLR PRPH PRR16 PRRX1 PRSS35 PRSS56 PRTG PTCHD1 PTER PTGDS PTGER1 PTH1R PTH2 PTPN14 PTPN5 PTPRB PTPRR PTPRT RAB27A RAB42 RADX RAI2 RALYL RASA4 RASGRF1 RASGRP1 RASL10A RASL11B RASSF10 RASSF2 RAX RBFOX1 RBM24 RBM47 RBMS3 RBP1 RCAN1 RD3 RET RFTN1 RGMB RGS10 RGS8 RHBDF1 RHBDL3 RHOH RHOU RIMBP2 RIMBP3 RIPK4 RND1 RNF112 RNLS ROR1 ROR2 RPRM RPRML RRAD RSPO1 RSPO2 RTN4R RTN4RL1 RTN4RL2 RTP1 RXRG S1PR1 SACK1G SACK1H SACS SALL3 SAMD3 SAMD4A SAT1 SBK2 SCGN SCML4 SCN2B SCRT2 SEMA3E SEMA3F SEMA5B SEMA6A SEMA6D SERF1B SERPINB9 SFMBT2 SFRP1 SGPP2 SH3BP4 SH3RF3 SHH SHISA2 SHISA6 SHISAL2A SHOX2 SIAH3 SIX3 SIX4 SLC12A5 SLC16A11 SLC17A6 SLC17A7 SLC18A1 SLC18A3 SLC1A2 SLC1A6 SLC22A15 SLC30A10 SLC30A8 SLC32A1 SLC44A3 SLC45A3 SLC46A3 SLC6A1 SLC6A16 SLC6A17 SLC7A8 SLC8A3 SLCO1A2 SLCO5A1 SLFN5 SLITRK2 SMAD3 SMAD6 SMN2 SMOC2 SNAI1 SNX7 SOCS1 SORCS1 SORCS2 SOWAHA SOX3 SOX5 SOX6 SP8 SPATA18 SPATS2L SPINK5 SPON2 SPRY1 SRL SST SSTR2 SSTR3 STARD5 STARD8 STC2 STEAP3 STON1 STUM SUMF1 SYN3 SYNDIG1L SYT16 SYT5 SYT6 SYT7 SYTL5 TAFA4 TAGLN2 TAL1 TAMALIN TBC1D30 TCF7L2 TEAD3 TENM2 TENM3 TES TESC TFAP2A TFAP2B TFEB TGFB1I1 TGFB2 TGFBR3 TGIF1 THBS2 THEM6 THSD7A TIMP3 TLE2 TLE6 TLL1 TLL2 TLN2 TMC6 TMEM100 TMEM132D TMEM132E TMEM176A TMEM176B TMEM191B TMEM196 TMEM200B TMEM255A TMEM255B TMTC1 TNC TNFAIP3 TNFRSF19 TNR TNS1 TOX2 TPBG TPD52L1 TPM2 TRAF5 TRANK1 TRH TRHDE TRIM47 TRIM58 TRPM3 TSHZ2 TSPAN11 TSPAN9 TTLL9 TTN TTYH2 TXNRD2 TYW3 UGT8 UNC13C UNC5B UPP1 USH2A USP44 UST VAV3 VAX1 VGF VRK2 VSTM2A VSTM2B VSTM4 VWC2 VWC2L VWDE VXN WASHC1 WDR72 WFDC1 WLS WNT2B WNT3 WNT4 WNT9A WNT9B WSCD2 XDH YBX2 ZBTB7C ZCCHC12 ZDHHC2 ZDHHC23 ZIC1 ZIC2 ZIC4 ZIC5 ZNF132 ZNF217 ZNF283 ZNF311 ZNF385B ZNF439 ZNF471 ZNF501 ZNF572 ZNF667 ZNF726 ZNF835 ZPLD1 ZSWIM5
